Paper: PMC11042338
Gene lists read by software from the paper's tables and supplementary files (Rummagene). Names were converted to human gene symbols, whatever the organism studied; row order is not kept.

Column: media-1.pdf-1-Protein
Genes (16): ASXL1 BARD1 BCL11A BCL6 BCOR BRCA1 BRD3 DAXX ENC1 ESRP1 HNF1A MECP2 RBM10 SALL1 SRSF2 TERT
